Paper: PMC10299809 (part 2 of 2)
Gene lists read by software from the paper's tables and supplementary files (Rummagene). Names were converted to human gene symbols, whatever the organism studied; row order is not kept.

Column: Table1.XLSX-down-GENE
Caption: Click here for additional data file
Genes (904): ABCA7 ABCD1 ABCG2 ABI3 ABTB1 ACCS ACD ACE ACOT11 ACOT8 ACP5 ACSL5 ADAM15 ADAMTS10 ADAMTS13 ADAMTS4 ADAMTS9 ADAMTSL1 ADCY4 ADGRA2 ADGRG1 ADHFE1 ADIRF ADISSP ADSS2 AGA AGAP3 AGER AGFG2 AGPAT4 AHRR AK5 AKR1B1 ALDH16A1 ALDH1A2 ALDH4A1 AMBRA1 AMDHD2 AMT AMY2B ANAPC2 ANGPTL2 ANK1 ANKZF1 ANO8 ANPEP ANXA2R AP1G2 APOE AQP1 ARHGAP20 ARHGAP27 ARHGAP4 ARHGEF1 ARHGEF17 ARHGEF19 ARHGEF6 ARL2 ARMC5 ASAP3 ASB13 ASGR1 ASMTL ASPHD2 ATF5 ATG16L2 ATG4B ATG9B ATP2A3 ATP5F1D ATP8A1 AVIL B3GNT7 B4GALNT4 BAHCC1 BATF2 BCAM BCAR1 BCKDHA BCKDK BDH1 BIN1 BMERB1 BMPER BRAT1 BRD9 BRICD5 BSCL2 BTBD2 BTN3A1 BTN3A2 BTN3A3 C17orf58 C19orf33 C1QTNF5 C1QTNF6 C1orf115 C1orf21 C20orf204 C4A CABIN1 CALHM2 CALML4 CAPN11 CAPN15 CAPN5 CARD10 CARD19 CASKIN2 CAVIN3 CBARP CBS CCDC188 CCDC22 CCDC3 CCDC68 CCDC85B CCL14 CCL16 CCL23 CCM2L CCRL2 CD36 CD38 CDA CDC25B CDC42EP5 CDK10 CDK3 CDRT4 CENPB CEP131 CEP72 CES4A CHCHD10 CHID1 CHKB CHST11 CHST7 CHTF18 CIDEA CIDEB CISD3 CKB CLDN10 CLDN15 CLDN5 CLDN7 CLEC10A CLEC11A CLEC14A CLEC3B CLIP3 CLMB CLSTN3 CLU CNPY3 COL13A1 COL17A1 COL18A1 COL23A1 COL27A1 COL4A6 COL6A2 CORO1B CORO6 CORO7 COX7A1 CPM CPNE1 CPNE5 CPT1B CPT1C CPTP CPXM1 CRACR2B CRIP2 CROCC CROT CRTAC1 CSF3 CSKMT CTDSPL CTTNBP2 CTXN1 CXXC5 CYBC1 CYFIP2 CYP26B1 CYYR1 D2HGDH DAP DCAF5 DDIT4 DDX11 DENND1A DGKZ DHH DIPK1B DLG4 DLL1 DLL4 DNAH1 DNAJC25-GNG10 DNASE1L3 DNLZ DOC2B DOCK1 DOK3 DPM3 DPP4 DPP7 DPY30 DUS3L DUSP4 DUT DYSF EDA EDEM2 EEFSEC EFHD2 EFNB1 EFNB3 EGFL7 EGFL8 EHBP1L1 EHD2 EHMT1 EHMT2 EIF3CL ELFN1 ELK1 ELK3 ELMO3 ELMOD1 ELN EML3 ENDOD1 ENKD1 ENTPD1 EPHB6 EPN1 EPS8L2 ESAM ETV4 ETV5 EVA1B EXOC3L1 EXOC3L2 FABP5 FAM107A FAM110D FAM156B FAM167B FAM174C FAM193B FAM229A FAM78A FAXDC2 FBLN2 FBRSL1 FBXL14 FBXO39 FBXW5 FCGRT FCHO1 FDXR FERMT3 FES FGFR1 FKBPL FLOT2 FLT3LG FLT4 FNDC4 FOXC1 FOXM1 FOXP4 FRAT1 FRAT2 FRY FUT8 GABBR2 GAL GALK1 GALNT3 GALNT6 GALT GAS2L1 GATA3 GBA2 GCKR GCNA GCNT2 GDF3 GDPD3 GDPD5 GFPT2 GGT5 GIGYF1 GIMAP1 GIMAP1-GIMAP5 GIMAP7 GIMAP8 GIPC3 GJA4 GJA5 GLDC GLYCTK GMFG GNGT2 GNL1 GP6 GPAT3 GPER1 GPR146 GPR162 GPR37 GRAMD1B GRB14 GRK2 GSDMC GSDMD GSE1 GSTO1 GTPBP6 H1-10 H2AX HACD1 HAPLN3 HAUS4 HCFC1R1 HDAC10 HDAC6 HERC5 HES1 HEXD HID1 HIF3A HIP1R HLA-DPA1 HLX HMG20B HMGA1 HMGN1 HMOX1 HNRNPA1L2 HOPX HOXB5 HOXB8 HOXD4 HPDL HRCT1 HS3ST1 HSD17B14 HSD3B7 HSF4 HSPA12B HSPB1 HSPB6 HSPBP1 HTRA3 HYAL2 HYPK ICA1 ID1 IER3 IFFO1 IFITM2 IGF2 IGFBP1 IGFBP4 IGFBP6 IL15RA IL17RC IL33 IL3RA INHBB INPP5D INSR IPO4 IQCJ-SCHIP1 IRS2 ISOC2 ISYNA1 ITGA3 ITGB4 ITLN1 ITLN2 ITPR3 JDP2 JMJD7-PLA2G4B JPH3 JTB KANK3 KAT2A KATNB1 KCNAB2 KCNC4 KCND1 KCNN3 KCTD15 KHK KIF19 KIF26A KIFC2 KLF15 KLF2 KLHDC3 KLHL17 KLHL3 KLK6 KRT15 KRT19 L3MBTL1 LAMA5 LBHD1 LDB2 LDLRAD2 LFNG LIMS2 LMNA LMO4 LMTK1 LPCAT4 LPIN3 LRCH4 LRFN4 LRP4 LRP5 LRRC32 LRRC45 LRRC75A LRRC75B LTB4R LTBP4 LY6G5B LY6G5C LY75 LYVE1 MACROD1 MADD MALL MALSU1 MAMDC4 MAN1C1 MAP2K6 MAP3K12 MAP3K3 MAP4K2 MASP2 MATN2 MBD3 MDFI MDK MED16 MEGF6 METTL25B MFAP2 MFNG MGAT5B MGLL MIB2 MIF MIGA2 MIIP MINDY4 MKNK2 MLIP MLKL MLLT6 MMP17 MMP28 MMRN2 MOB2 MRAP2 MRC2 MSMP MSRA MST1 MT1E MT1M MT2A MTARC2 MUTYH MVB12A MVP MYG1 MYLK4 MYO15B MYO7A MYO9B MYZAP MZT2B NACC2 NAGS NAPRT NAT8 NAXE NBEAL2 NBL1 NBPF11 NDOR1 NDP NDRG1 NDUFS7 NEIL1 NES NFATC1 NHERF2 NHSL2 NICOL1 NLGN2 NME2 NME3 NOC4L NOS3 NOTCH3 NOTCH4 NOVA2 NPDC1 NPEPL1 NPR1 NPR3 NPRL3 NR1D1 NR1H3 NRGN NRM NRN1 NRROS NT5C NTHL1 NTSR1 NUBP2 NUP188 NXPH3 OAF OBSL1 OGDH ORAI3 OSBP2 OSBPL7 OXLD1 P2RY2 PALD1 PALM PAOX PAQR8 PARD6A PARP10 PAXX PCGF2 PDE1A PDE2A PDGFRB PDK3 PDK4 PDLIM4 PEMT PFKP PGGHG PGP PHKA2 PI16 PIDD1 PIEZO1 PIF1 PIGQ PIGZ PIH1D1 PIK3C2B PILRB PIM3 PITPNC1 PKN1 PKN3 PKNOX2 PLAAT3 PLAC9 PLAT PLCB3 PLCD3 PLEC PLEK2 PLEKHA7 PLEKHF1 PLEKHH3 PLPP2 PLPP3 PLVAP PLXNB3 PMP22 PNKP PNPLA2 PNPLA6 PODXL POLD1 POLM POSTN PPM1F PPP1R12C PPP1R13B PPP1R14A PPP1R16A PPP2R3B PPP6R1 PRICKLE2 PRICKLE4 PRKAR1B PRMT2IP PROB1 PROCR PRR14 PRR5 PRR5L PRRT2 PRSS3 PRUNE2 PRXL2B PSMB8 PSRC1 PTCHD4 PTDSS2 PTH1R PTPN13 PYCARD PYURF QTRT1 RAB26 RAB38 RAB4B RABEP2 RABL6 RAC3 RAD9A RALB RAMP2 RANBP1 RAPGEF3 RAPGEFL1 RASGRP2 RASIP1 RASSF4 RASSF7 RAVER1 RBP1 RCBTB2 REX1BD RFNG RFTN2 RFX1 RGL2 RGS11 RHEBL1 RHOBTB2 RHOF RHOT2 RHPN1 RIN1 RNF125 RNF144A RNH1 RPGR RPH3AL RPS6KA4 RPTOR RPUSD1 RTN4RL1 RUSC1 RWDD1 S100A10 S1PR4 SAMD10 SAMD5 SARS2 SCAND1 SCARA3 SCARF1 SCLY SCN1B SCN5A SCRN2 SDC1 SDCBP2 SDR39U1 SDSL SEC31B SELENOO SELL SEMA3F SEMA6A SEPTIN4 SEPTIN5 SEPTIN6 SERGEF SERPINB1 SERPINB6 SERPIND1 SESN3 SETBP1 SETD6 SF3A2 SFRP1 SGF29 SGSM1 SGSM2 SH2D3C SH3BP2 SH3GLB2 SH3PXD2A SH3RF2 SHANK3 SHC2 SHISA5 SHKBP1 SHROOM1 SIGIRR SIPA1 SIVA1 SIX5 SLAIN1 SLC12A9 SLC19A1 SLC25A10 SLC27A3 SLC2A3 SLC2A4RG SLC35E4 SLC37A4 SLC43A1 SLC44A2 SLC46A3 SLC49A3 SLC4A11 SLC75A1 SLCO2A1 SLCO4A1 SLX1B SMAD6 SMAGP SMOX SMTN SMYD2 SNCAIP SNED1 SNRNP70 SNX21 SOCS3 SORBS1 SORBS3 SOX12 SOX13 SOX18 SPAAR SPACDR SPATA20 SPEG SPNS2 SPPL2B SPSB3 SRL SRPX SSBP4 SSC5D ST6GALNAC3 ST6GALNAC4 STAB2 STARD3 STARD8 STC1 STEAP1 STEAP2 STX10 SUV39H1 SYNE3 SYT17 TAF1C TAF6L TARDBP TBC1D2 TBC1D30 TBC1D3L TBC1D8 TBCD TBKBP1 TCAP TCEA2 TCF15 TCF25 TCIRG1 TCN2 TDRD10 TEAD4 TECPR1 TEDC1 TEK TELO2 TEPSIN TESK1 TESK2 TFAP4 TFEB TFPI2 TGFB1 TGM2 THAP11 THEM6 THOC6 THRA TIGD5 TIMP3 TINAGL1 TLE2 TMC6 TMCC3 TMCO4 TMCO6 TMEM11 TMEM150A TMEM161A TMEM163 TMEM171 TMEM204 TMEM255B TMEM273 TMEM37 TMEM86B TMEM88 TMT1A TMTC4 TNFRSF14 TNFRSF1B TNFRSF25 TNFSF12 TNS2 TONSL TOP1MT TPST2 TRAPPC12 TRAPPC14 TRAPPC9 TRIL TRIM28 TRIM7 TRPV4 TSC2 TSC22D3 TSC22D4 TSHZ1 TSNAXIP1 TSPAN11 TSPAN12 TSPAN18 TSPAN7 TUBGCP6 TWF2 UBA7 UBALD1 UBAP1L UBTD1 UCP2 ULK3 UNC13D UQCC3 USHBP1 USP13 VAMP5 VASH1 VILL VLDLR VPS51 VPS9D1 VSIG2 VSIR VWCE WASHC1 WDR18 WDR24 WDR35 WDR90 WSB1 WSCD1 YJEFN3 YPEL3 ZBTB12 ZCCHC24 ZFP36L2 ZGPAT ZNF185 ZNF205 ZNF219 ZNF345 ZNF358 ZNF395 ZNF467 ZNF524 ZNF581 ZNF76 ZNF783 ZNF805 ZNF853 ZNF862 ZSCAN18

Column: Table3.XLSX-xlinks-gene_name
Caption: Click here for additional data file
Genes (957): AAK1 ABCC1 ABI1 ABL1 ABL2 ABLIM1 ACACA ACBD6 ACTN1 ACTN4 ACTR3 ADAM10 ADAM9 ADAMTS18 ADAMTS6 ADARB1 ADGRG6 ADGRL4 ADK AFAP1 AFF1 AFF4 AFG2A AGAP1 AGFG1 AGPAT3 AHCYL2 AHNAK AKAP12 AKAP13 AKAP9 AKT3 ALCAM AMBRA1 ANKIB1 ANKRD1 ANKRD10 ANKRD11 ANKRD12 ANKRD17 ANKRD28 ANKRD50 ANKS1A ANO2 ANO6 ANXA2 AOPEP AP2B1 AP3B1 APBB2 APLP2 APP ARB2A ARFGEF1 ARHGAP10 ARHGAP17 ARHGAP18 ARHGAP21 ARHGAP24 ARHGAP29 ARHGAP31 ARHGEF10 ARHGEF12 ARHGEF7 ARID1A ARID1B ARID2 ARID4B ARIH1 ARL15 ARRB1 ASAP1 ASAP2 ASCC3 ASH1L ASPH ASXL1 ATAD2B ATE1 ATF2 ATF6 ATF7 ATF7IP ATG7 ATOSA ATP11A ATP11C ATP2A2 ATP8B1 ATRX ATXN1 ATXN2 AUTS2 AVL9 AXL B4GALT5 BACE2 BAZ2B BBX BCAR1 BCAR3 BCAS3 BCAT1 BCR BGN BICD1 BICRA BIRC6 BLTP1 BMP2K BMP6 BMPR2 BNC2 BPTF BRAF BRWD1 BTBD10 BTBD9 BTRC CABLES1 CACNA2D1 CADPS2 CALCRL CALD1 CAMK2D CAMSAP2 CAMTA1 CANX CAPRIN1 CAPZA2 CAPZB CAST CAV1 CBFA2T2 CBL CBLB CCAR1 CCDC50 CCDC85A CCN2 CCNY CD109 CD59 CD93 CDC27 CDC42BPA CDC50A CDC73 CDH11 CDH13 CDH5 CDK13 CDK14 CDK17 CDK6 CDKAL1 CDYL CDYL2 CELF1 CELF2 CEP170 CEP85L CFAP54 CFDP1 CFLAR CGNL1 CHD2 CHD6 CHD7 CHD9 CHN1 CHST11 CLASP1 CLIC4 CLIP1 CLTC CNOT1 CNOT2 CNOT4 COA8 COBLL1 COG5 COL18A1 COL4A1 COL4A2 COL5A1 COL5A2 COL8A1 COLEC12 COMMD10 COP1 CORO1C CREB3L2 CREBBP CRIM1 CSGALNACT1 CSNK1A1 CSNK1G1 CTBP2 CTIF CTNNA1 CTNNB1 CTNND1 CTTNBP2NL CUL3 CUX1 CYTH1 DAB2 DACH1 DAPK1 DCAF6 DCBLD2 DDAH1 DDX17 DDX5 DENND4A DENND5A DENND5B DGKH DIAPH2 DIAPH3 DIP2B DIP2C DISC1 DLC1 DLG1 DNAAF9 DNAJB4 DNAJC13 DNMBP DOCK1 DOCK4 DOCK9 DPYD DST DYM DYNC1H1 DYRK1A DYSF ECE1 ECPAS EDN1 EEA1 EFEMP1 EFNA5 EGFL7 EHMT1 EIF4G3 ELF1 ELK3 ELMO1 EMCN ENAH EP300 EPAS1 EPB41 EPB41L2 EPB41L3 EPB41L4A EPN2 EPS15 ERBIN ERC1 ERC2 ERG ETNK1 ETV6 EVI5 EXOC4 EXOC6 EXOC6B EXT1 FAF1 FAM107B FAM171A1 FAM222B FAR1 FARP1 FARS2 FAT4 FBN1 FBXL17 FBXL20 FBXL7 FBXO11 FBXO42 FBXW11 FBXW7 FCHO2 FCHSD2 FER FGD4 FGD5 FHIT FHL2 FKBP1A FLI1 FLNA FLNB FLRT2 FMNL2 FN1 FNBP1 FNBP1L FNDC3A FNDC3B FNIP1 FOCAD FOXK1 FOXN3 FOXO1 FOXP1 FRMD4A FRMD4B FRMD5 FRMD6 FRYL FSTL1 FTO FUT8 FYN GAB1 GAB2 GALNT1 GALNT2 GARRE1 GASK1B GATAD2A GATAD2B GBE1 GFOD1 GIGYF2 GLCE GLG1 GLS GMDS GNAQ GNB1 GNG12 GOLGA3 GOLGA4 GOLPH3 GPC5 GPR173 GRB10 GRK5 GSK3B GTF2I HDAC4 HDLBP HECTD1 HECW2 HELZ HERC1 HERC2 HERC4 HHIP HIF1A HIPK2 HIVEP1 HMBOX1 HMGA2 HNRNPA2B1 HNRNPC HNRNPH1 HOOK3 HP1BP3 HSD17B12 HSPG2 HUWE1 IGF1R IGF2BP2 IGF2BP3 IGFBP7 IL1RAPL1 IL6ST IMMP2L IP6K1 IQGAP1 ITCH ITFG1 ITGA5 ITGAV ITGB1 ITPR2 ITSN1 JAK1 JARID2 JAZF1 JMJD1C KALRN KANSL1 KCMF1 KDM2A KDM4B KDM6A KIAA1671 KIF13A KIF13B KIF1B KLF12 KLF7 KLHL13 KMT2C KMT2E KSR1 LAMA4 LAMB1 LAMC1 LARP1B LARP4 LARP4B LATS2 LCOR LCORL LDB2 LDLRAD3 LDLRAD4 LHFPL2 LIMCH1 LIMS1 LMBR1 LOXL2 LPP LRBA LRCH3 LRMDA LRRFIP1 LRRFIP2 LSM14A LTBP1 LTBP2 LUC7L2 LUZP1 MACF1 MAGI1 MAGI2 MAML2 MAML3 MAP1B MAP4 MAP4K3 MAP4K4 MAP4K5 MAPK1 MAPK8 MAPK8IP3 MAPKAP1 MARK3 MAST4 MATR3 MBD5 MBNL1 MBNL2 MCC MCTP1 MCU MDM2 MECOM MED13 MED13L MED15 MEF2A MEIS2 MEMO1 METTL15 MGAT4A MGAT5 MIPOL1 MKLN1 MLLT10 MMRN1 MNAT1 MON2 MPDZ MRTFA MRTFB MSI2 MSN MSRB3 MTA3 MTCL1 MTHFD1L MTMR10 MTMR3 MTSS1 MTUS1 MYCBP2 MYH10 MYH9 MYO10 MYO1D MYO1E MYO5A MYO6 MYOF MYRIP N4BP2L2 NALF1 NAP1L1 NAP1L4 NAV1 NAV2 NBAS NBEA NCKAP1 NCOA1 NCOA2 NCOA3 NCOA7 NCOR1 NCOR2 NEGR1 NEK7 NFAT5 NFIA NFIB NHSL1 NIPBL NKTR NLGN1 NLGN4Y NLK NMT2 NOTCH1 NOX4 NPAS2 NPLOC4 NR3C2 NRCAM NRG1 NRG3 NRIP1 NRP1 NRP2 NSD1 NSD2 NSD3 NSMCE2 NSRP1 NT5C2 NTN4 NUAK1 NUMB NUP98 NXN ODF2L OGA OGT OLA1 OSBPL9 PACS1 PAFAH1B1 PALM2AKAP2 PALMD PAM PAN3 PAPOLA PARD3 PARD3B PAWR PBRM1 PBX1 PBX3 PCBP2 PCCA PCM1 PCMTD1 PCNX1 PDE3A PDE4B PDE4D PDE7B PDE8A PDLIM5 PDS5A PDS5B PFKP PHACTR2 PHC3 PHF14 PHF20 PHF21A PHF3 PHIP PHKB PHLDB2 PIAS1 PICALM PIK3C2A PIP4K2A PIP5K1A PKN2 PLCB1 PLCL1 PLD1 PLEKHA5 PLEKHG1 PLOD2 PLS3 PLSCR4 PLXNA2 PLXNA4 PLXND1 PPFIBP1 PPP1R12A PPP1R16B PPP2R2A PPP2R5E PPP3CA PPP4R2 PPP6R2 PPP6R3 PREX1 PREX2 PRICKLE1 PRKCA PRKCE PRKCH PRKDC PRRC2B PRRC2C PRRG1 PSAP PSD3 PSME4 PSPC1 PTBP2 PTBP3 PTCHD4 PTEN PTK2 PTPN12 PTPN14 PTPRB PTPRE PTPRF PTPRG PTPRK PTPRM PUM1 PUM2 PXDN PXN QKI R3HDM1 R3HDM2 RAB10 RAB1A RAB2A RAB3GAP1 RAB6A RAB7A RABGAP1 RABGAP1L RAD51B RAI1 RAI14 RALA RALGAPA1 RALGAPA2 RALGPS2 RAP1B RAPGEF1 RAPGEF2 RAPH1 RARB RASA1 RASA2 RASAL2 RASSF3 RASSF8 RBFOX2 RBM26 RBM39 RBM5 RBM6 RBMS1 RBMS2 RBMS3 RC3H1 RCOR1 RDX RERE REV3L RFX3 RFX7 RGS12 RGS3 RHOA RHOJ RIC1 RICTOR RIN2 RNF111 RNF144B RNF216 RNF38 RNF4 ROCK1 ROCK2 RORA RPS6KA2 RRAS2 RREB1 RSF1 RSU1 RTN4 RUFY3 RUNX1T1 SAMD4A SASH1 SBF2 SCAF8 SCD5 SDCCAG8 SEC14L1 SEC24B SEC24D SEC31A SEC63 SENP6 SENP7 SERPINE1 SESTD1 SETBP1 SETD2 SETD5 SFPQ SGIP1 SH2B3 SH3BP4 SH3D19 SH3PXD2B SH3RF1 SH3RF3 SH3TC1 SHANK3 SHROOM4 SIK3 SIPA1L3 SKAP2 SKI SKIL SLC38A2 SLC4A7 SLC7A11 SLIT2 SLMAP SMAD1 SMAD2 SMAD3 SMARCC1 SMG6 SMURF2 SMYD3 SNCA SND1 SNRK SNTB2 SNX9 SORBS2 SOS1 SP100 SPAG9 SPARC SPATS2 SPECC1L SPG7 SPIDR SPIN1 SPIRE1 SPOCK1 SPSB1 SPTAN1 SPTBN1 SPTLC2 SRGAP1 SRPK2 SRSF11 SS18 SSBP3 SSH1 SSH2 ST3GAL6 ST6GAL1 ST6GALNAC3 STAG1 STAG2 STAU2 STK24 STRN3 STX8 SULF1 SVIL SWAP70 SYNCRIP SYNJ2 TACC1 TAF15 TANC1 TANC2 TANK TAOK1 TAS2R14 TAX1BP1 TBC1D22A TBC1D4 TBC1D5 TBC1D9 TBCD TBCK TBL1XR1 TCF12 TCF4 TCF7L1 TCF7L2 TEAD1 TENT2 TFPI TGFBR2 TGM2 THBS1 THRAP3 THSD4 THSD7A TIA1 TIE1 TIMP2 TJP1 TLK1 TMCC1 TMEM135 TMEM165 TNFRSF10B TNIK TNKS TNPO1 TNRC18 TNRC6A TNRC6B TOP1 TOX TPM1 TRA2A TRAK1 TRAM2 TRAPPC9 TRIM33 TRIO TRIP12 TRPM7 TSC22D1 TSPAN14 TSPAN5 TSPAN9 TTC17 TTC28 TTC3 TTC7B TTLL5 TULP4 TXNDC5 TXNRD1 UACA UBAC2 UBAP2 UBE2D2 UBE2E1 UBE2E2 UBE2E3 UBE2G1 UBE2H UBE2K UBE2R2 UBE2W UBE3C UBR3 UBR4 UBR5 UHRF2 UIMC1 USP15 USP25 USP3 USP31 USP32 USP34 USP48 USP53 USP6NL USP9X UTRN UTY UVRAG VAV2 VCL VEPH1 VEZT VGLL4 VIM VMP1 VOPP1 VPS13A VPS13B VPS13C VPS13D VPS53 VTI1A VWF WAC WASF2 WASF3 WASHC4 WDFY3 WDR26 WDR33 WDR70 WLS WNK1 WSB1 WWC2 WWOX WWTR1 XKR6 XPO1 XRCC5 XXYLT1 YEATS2 YPEL2 YWHAE ZBTB20 ZC3H11A ZCCHC7 ZDHHC14 ZDHHC21 ZEB1 ZEB2 ZFAND3 ZFHX3 ZFPM2 ZFR ZMIZ1 ZMYM2 ZMYM4 ZMYND8 ZNF148 ZNF207 ZNF292 ZNF407 ZNF521 ZNF609 ZNF618 ZNF638 ZNRF1 ZSWIM6 ZZZ3

Column: Table3.XLSX-most_bound_density-length-gene_name
Caption: Click here for additional data file
Genes (25): ANKRD1 BGN BMP6 CCN2 CD93 DDX17 DDX5 EDN1 EFEMP1 EGFL7 FLRT2 FN1 HHIP HNRNPA2B1 HNRNPH1 HSPG2 MDM2 SERPINE1 SFPQ SLC38A2 THBS1 TXNDC5 VIM VWF WSB1
